Source: Rummagene, which extracts columns of genes from supplementary tables. Genes are given as human symbols even where the study used another organism, and not in the table's order.

Genes (6): RXRG LTF PDE4DIP CACNG8 PAX2 CCDC175
Column: pone.0278857.s012.xlsx-S2_Table-S2_Table
Caption: Two KEGG pathways, 12 Reactome pathways, and 2 WikiPathways emerged from analysis (**S2 Table**)  ClueGO preliminary pathway analysis involving the 6 candidate genes.The Cytoscape ClueGO plug-in permitted us to cluster selected candidate genes into common pathways, and detailed results are shown in this table. GO-ID: ID associated to Gene Ontology. GO-Term: specific GO annotation. Ontology Source: databases from which was derived the annotation. Term p-value: statistical significance of predicted annotation. Term p-value Corrected with Bonferroni step down: statistical correction applied to previous statistical association analysis. Group p-value: statistical significance of predicted clustered annotations. Group p-value Corrected with Bonferroni step down: statistical correction applied to previous statistical clustering analysis. GO-Levels: Due to the complex structure of GO tree (directed acyclic graph), the GO terms were placed in several levels. In case of using sources without hierarchical structure (KEGG, REACTOME, WikiPathways), the level it is assigned as -1. GO-Groups: the group or the groups that include the term. % Associated Genes: percentage of the genes from the uploaded cluster that were associated with the term, compared with all the genes associated with the term. Nr. Genes: number of the genes from the uploaded cluster that were associated with the term. Gene Symbols: symbols of genes clustered in the same group.(XLSX)  Click here for additional data file

Paper: PMC9733859
